Paper: PMC11900513
Source: Rummagene, which extracts columns of genes from supplementary tables. Genes are given as human symbols even where the study used another organism, and not in the table's order.

Column: ijms-26-02085.nxml-Table_7-Gene
Genes (9): CLEC16A, CYP24A1, HLA-A, ILDR1, MANBA, MAPK1, RPS6KB1, SLC15A2, TNFRSF1A
